Paper: PMC13509936
Source: Rummagene, which extracts columns of genes from supplementary tables. Genes are given as human symbols even where the study used another organism, and not in the table's order.

Column: v1.xml-Table_4-Func; v1.xml-Table_7-Func; v1.xml-Table_9-Func
Genes (10): ATP5PF, F10, F11, F12, F2, F3, F5, F7, F8, F9
